Paper: PMC13683576
Source: Rummagene, which extracts columns of genes from supplementary tables. Genes are given as human symbols even where the study used another organism, and not in the table's order.

Column: Table1.docx-0-Search_number
Genes (18): RPS29, RPS25, PSMD1, FAU, RPS17, RPS5, RPS27, RPS15, RPS26, RPS13, RPS16, RPS20, RPS23, RPS24, RPS21, RPS28, RPS18, RPS19
